Gene lists read by software from the paper's tables and supplementary files (Rummagene). Names were converted to human gene symbols, whatever the organism studied; row order is not kept.

Genes (6): CCL2, CXCR4, PSMA7, PSMC1, RPL5, RPS27A
Column: main.nxml-Table_1-Gene

Paper: PMC11530895
